Paper: PMC5946405
Source: Rummagene, which extracts columns of genes from supplementary tables. Genes are given as human symbols even where the study used another organism, and not in the table's order.

Column: 12862_2018_1177_MOESM3_ESM.xlsx-Enriched_DMR_annotations-Unnamed_4
Caption: been annotated or analyzed previously from an evolutionary standpoint (Additional file 2, Additional file **3**)  Annotation of enriched DMRs with genes, promoters, CpG islands and enhancers. This file contains detailed annotation of those human-lineage specific DMRs that are enriched for association with schizophrenia markers (except those in the MHC region). Compared to Additional file 2, these DMRs represent those that are enriched and whether they are present in any genes, promoters, enhancers or CpG islands. (XLSX 26 kb)
Genes (166): TMEM179, LIME1, AGAP1, NFATC1, USP36, GMDS, KCNQ1, NFIX, KIF1A, TESK1, CACNA1A, FGFR1, PATZ1, GSE1, FZD10, HDAC4, UMODL1, CPLX1, RNF166, TAFA5, CREB5, OTUB1, CCDC9B, NAPRT, MSRA, MEGF6, ATP5MC3, POLR2E, SORCS2, WNT10B, PACRG, ADGRA2, CTIF, PC, F2RL3, NPAS3, DPP9, ADARB2, GGACT, VPS9D1, KBTBD11, OSBPL5, HPSE2, TP73, MICAL3, MAML3, TFAP2B, KDM4B, ABR, DNLZ, VWA1, RXRA, FBRSL1, C1QL4, ZMIZ1, PCSK6, ARHGEF19, TSKS, MYBBP1A, EVC, MAGEB10, REXO1, DIP2C, CAMTA1, PIM3, NOL4L, ABCD1, LCN9, KNDC1, TRIB2, ENTREP2, CYP2S1, SMG6, RPS6KA2, PLXNA1, ZNF768, COXFA4L2, WWP2, R3HDM4, CD82, CAPZB, KLHL26, RTKN, DPYS, MAD1L1, NCOR2, RASA3, LAMC3, TCERG1L, RNF112, VEGFB, ATP2B2, PCBP3, GRIP2, CACNG2, PAH, ACAP3, ZFTA, ESPNL, RRBP1, MLLT1, ADGRA1, ANKRD33B, ENG, SACK1E, PRDM16, PTDSS2, CHADL, CBFA2T3, KCNN1, STK32C, PDZD2, PHACTR3, CARD9, METAP1D, WNT9A, MCF2L, TCF3, CORO7, RAD51B, MMRN2, LTBP3, KLF2, TSPAN14, KIAA0930, HTRA1, HM13, TMEM88, MACROD1, CCND2, SYNPO, SGSM2, SEMA3F, ELFN2, ARHGEF10, SNRNP27, RIN3, PRKAR1B, GRK5, SHANK2, ADGRB1, OLFM1, HPN, KRT71, PDGFRB, OVOL1, THSD4, KIF26B, TAS1R3, KCNQ2, SLC7A5, COL5A1, TMCC3, FUT5, EFR3B, CAMK2B, DOK7, SULF2, TBCD, GPSM1, LGI3, DGKQ, BTBD16, OCA2, ASPSCR1, BDKRB1

Column: 12862_2018_1177_MOESM3_ESM.xlsx-Enriched_DMR_annotations-Unnamed_5
Genes (28): CARD9, CD72, CHST13, BRF2, RRBP1, EEF1D, CTBP1, WNT9A, RPL18, C1QL4, ZZEF1, SYNPO, DVL1, CCDC9B, GMDS, LCN9, TXNRD2, GDPD1, VPS9D1, FKBP2, CCDC57, ARHGDIA, ZNF747, TMEM88, IQANK1, SLC2A4RG, ABCD1, DNLZ
